Gene lists read by software from the paper's tables and supplementary files (Rummagene). Names were converted to human gene symbols, whatever the organism studied; row order is not kept.

Genes (7): GAPDH, IRF3, TLR3, TLR4, TLR7, TRAF3, TRAF6
Column: Table_1.docx-0-Gene
Caption: influenza virus were synthesized by Sangon Biotech, Co., Ltd. (Shanghai, China) and described in **Table S1**  Click here for additional data file

Paper: PMC6747051
